Paper: PMC9032113
Source: Rummagene, which extracts columns of genes from supplementary tables. Genes are given as human symbols even where the study used another organism, and not in the table's order.

Column: cancers-14-01900.nxml--Gene_Symbol
Caption: immune cell interactions, with an emphasis on macrophage functions (Table 2) and cancer progression (**Table 3**)  Differential Expression of Cancer Progression Related Genes (p < 0.05) in HDE-exposed Mice. Arrow direction in the fold change column indicates up or down regulationCD274CD9CDH1FN1KDRLAMP1MUC1TGFB1TGFBR1VEGFAVIM
Genes (11): CDH1, CD9, TGFB1, FN1, KDR, TGFBR1, VEGFA, LAMP1, CD274, MUC1, VIM
